Gene lists read by software from the paper's tables and supplementary files (Rummagene). Names were converted to human gene symbols, whatever the organism studied; row order is not kept.

Genes (5): UMOD, FABP1, HAVCR1, CHI3L1, LCN2
Column: fped-10-869628.nxml--Unnamed_1
Caption: potential role in the prediction of DGF, seeking to underline their limits and strengths (**Table 1**)  Biomarkers in kidney transplantation-CYS-CNGALB2MGKIM1UMODYKL-40L-FABP

Paper: PMC9204089
